Paper: PMC12336409
Source: Rummagene, which extracts columns of genes from supplementary tables. Genes are given as human symbols even where the study used another organism, and not in the table's order.

Column: jbr-39-4-367-Supplementary.pdf-1-Node2
Genes (42): ARL5C, ARL9, BCL2L11, CD226, CHST15, CRAMP1, DNAAF2, E2F7, EDEM3, EID1, ETS1, GCDH, GOLGA1, GOLGA7B, GTF2A1, HNRNPU, ISLR2, MAF, MIER3, MKNK2, PNPLA6, POTEG, POTEM, PURB, RANBP1, RORA, SETD5, SKI, SMCR8, SMIM12, SPRY4, TM4SF1, TMEM245, ZNF138, ZNF208, ZNF449, ZNF460, ZNF582, ZNF708, ZNF786, ZNF99, ZSCAN16

Column: jbr-39-4-367-Supplementary.pdf-1-Node2_1
Genes (39): ABCG8, AGO3, ANKRD65, BICC1, CCND1, DPY19L1, EBF1, ETS1, FADS1, GCDH, GOLGA1, GOLGA7B, GTF2A1, HYPK, ISLR2, KMT2D, LRAT, LRRC58, MAF, MKNK2, MTMR9, PAK5, PNPLA6, SCN2B, SEC14L4, SLC35F6, SLC7A11, SMIM12, SPRY4, TBCEL, TCN2, TIPE1, TM4SF1, TMEM245, TRIM14, TRPS1, ZFP91, ZNF449, ZSCAN16

Column: jbr-39-4-367-Supplementary.pdf-1-Node2_2
Genes (40): ARL5C, ARL9, ATP1B3, BASP1, BBC3, CAPZA2, CCND1, CD226, CHST15, COX19, CRAMP1, DMRT2, DNAAF2, E2F7, EDEM3, EID1, ENTPD4, FOXK1, GJD3, KPNA6, LAIR1, LIPG, LRAT, MIER3, MPPE1, PDCD4, POTEG, POTEM, PPM1A, RPL14, SETD5, SLC1A5, SMCR8, SYNJ2BP, SYNPO2L, TBCEL, TMED4, TNIP3, TTLL12, ULK2

Column: jbr-39-4-367-Supplementary.pdf-2-Node2
Genes (42): ABHD18, AMD1, ANKFY1, ENTPD4, EPHB2, FADS1, FOXK1, GJD3, HILPDA, HYPK, KPNA6, LAIR1, LIPG, LRRC58, MPPE1, MTMR9, MYB, PDCD4, PPM1A, PRKCA, PURB, RPL14, SCN2B, SEC14L4, SLC1A5, SLC35F6, SLC7A11, SP1, SYNJ2BP, SYNPO2L, TCN2, TIPE1, TNIP3, TRPS1, TTLL12, ULK2, VPS53, ZFP91, ZNF460, ZNF582, ZNF708, ZNF786

Column: jbr-39-4-367-Supplementary.pdf-2-Node2_1
Genes (42): ABCG8, ABHD18, ADIPOR2, AGO1, AGO3, AMD1, ANKFY1, ANKRD65, ARHGAP42, ATP1B3, BASP1, BAZ1B, CAPZA2, CASTOR2, CBL, CCND3, CELF5, COX19, DEK, DNAJB6, EID1, FERMT2, FGF19, FOSL1, FOXC1, GTPBP1, MEX3A, NACC1, NFIX, PLEKHM1, POLR2E, RARA, RELN, RHOA, RMND5A, RNF40, SKI, TFAP2B, UBE2V1, VIM, ZEB2, ZNF385A

Column: jbr-39-4-367-Supplementary.pdf-2-Node2_2
Genes (29): BOD1L1, CBX6, DAZ1, DAZ3, DAZ4, DMXL2, DOT1L, ELOVL6, ERRFI1, GIPC1, GOLPH3, HOOK1, IKZF2, INO80D, KLF3, KLF9, MAP2K3, NEK1, NFIX, NKX2-2, PPP2CA, PTPRD, RASSF8, RFX7, SKI, SLC22A1, SPG11, TMEM161B, XRN2

Column: jbr-39-4-367-Supplementary.pdf-2-Node2_3
Genes (40): AKAP6, ARID1A, BRCA1, C1D, C1orf162, CBX7, CDK18, CDK2, CELF3, CNOT4, DR1, GAB2, GNB1L, GPN3, IL38, KCNB1, KRT222, MARCKSL1, MBNL2, MDGA2, MTCH2, NFIX, NPEPPS, OXSR1, PELI1, PHF24, PHTF2, PLEKHS1, PLXNA4, PPP6C, PRDM6, RASL10B, RASSF8, RNF185, SLC47A1, SSRP1, SULT1C2, SYNPO2L, UBE2Q1, VGLL3
